Paper: PMC2567351
Gene lists read by software from the paper's tables and supplementary files (Rummagene). Names were converted to human gene symbols, whatever the organism studied; row order is not kept.

Column: 1471-2105-9-412.nxml--Genes
Caption: (p value is the smallest) in DAVID. The '+' and '-' signs in column **2**  Highly correlated genes and KEGG pathwaySTXBP1CNTFRPRLSOCS3EPORJAK2CBLIL5RAESTsSEMA3ERASA1SLIT3SRGAP3EFNA5CLDN14MAPK13CLDN4RAP1BPTK2BCDC42MYL6VCLESTs + ACTR2STMN1MAP2K3NFATC4CACNA1HARRB2FGFR3ELK4IKBKELOC51241VAV2IL2CHUKMALT1TCP1COX10ATP6V0A2COX4I1COX6B1
Genes (38): ARRB2, ATP6V0A2, CACNA1H, CBL, CDC42, CHUK, CLDN14, CLDN4, CNTFR, COX10, COX4I1, COX6B1, EFNA5, ELK4, EPOR, FGFR3, IKBKE, IL2, IL5RA, JAK2, MALT1, MAP2K3, MAPK13, MYL6, NFATC4, PRL, PTK2B, RAP1B, RASA1, SEMA3E, SLIT3, SOCS3, SRGAP3, STMN1, STXBP1, TCP1, VAV2, VCL
